Paper: PMC11912788
Source: Rummagene, which extracts columns of genes from supplementary tables. Genes are given as human symbols even where the study used another organism, and not in the table's order.

Column: 12906_2025_Article_4839.nxml-Table_2-Target
Genes (14): PTGS1 MAP2 OPRM1 HSP90AA1 BAX PON1 PRKCA KCNH2 CASP3 ADRA1A CASP8 NCOA2 GABRA1 SLC6A4

Column: 12906_2025_Article_4839.nxml-Table_2-Target_1
Genes (14): KDR GRIA2 CCNA2 CHEK1 CDK2 GSK3B CCND1 EIF6 PPARG F7 NR3C2 ESR2 AKR1B1 BCL2L1

Column: 12906_2025_Article_4839.nxml-Table_2-Target_2
Genes (14): POR STAT1 IFNGR1 CDK1 ERBB2 ACACA TNFSF15 RUNX1T1 TOP1 ICAM1 NR1I2 MMP2 CYP1A1 AHSA1

Column: 12906_2025_Article_4839.nxml-Table_2-Target_3
Genes (14): PPARD PPARA NR1I3 CLDN4 SLC2A4 IRF1 PSMD3 INSRR IL1A CHEK2 CTSD RUNX2 MPO DCAF5

Column: 12906_2025_Article_4839.nxml-Table_2-Target_4
Genes (14): SELP ADRB1 RAC1 NPEPPS CA4 RASA1 PKIA CA1 ADRA1D DCT MAOA ERBB3 SLC6A2 ADRA2C

Column: 12906_2025_4839_MOESM2_ESM.xlsx-edges-node1
Genes (142): EGF S100A7 BCL2L1 CYBRD1 CCDC170 KCNH2 RUNX2 KDR PPARG LAMP3 RAC1 CTSD PSMD3 SKA1 ICAM1 CXCL13 IL1A NR1I2 CXCL14 GSK3B S100P PRC1 ERCC6L PTTG1 IRF1 AHSA1 CDCA3 CCND1 PPARA HK2 TPX2 RRM2 CCNB1 CXCL10 NCAPG BAX SLC2A4 KIF4A OPRM1 STC2 SELP PLAU AGR2 ESR2 HJURP GINS1 MCM10 CXCL11 KIF18A ADIPOQ RASA1 CEP55 NCAPH CILP AURKB MMP2 S100A8 DCAF5 CHAF1B IGFBP3 KIF23 NMU CENPN TRIP13 PTGS1 CASP3 MMP9 MAOA TOP1 SLC6A4 DNALI1 SLC6A2 FADS2 PIP UBE2C GJA1 SPP1 E2F8 ASPM UBE2S TACC3 CCNA2 KIF18B TRAT1 PPP1R3C PLIN1 GINS2 MELK ERBB2 F3 COL3A1 CALML5 CENPM MLPH MAP2 CYP1A1 NR1I3 AK5 CCN5 CDT1 POR MPO ADRA2C MMP1 SCGB1D2 CASP8 IL1R2 GRIA2 CHEK2 NDC80 AKR1B1 PBK LAMP5 TOP2A ADAMDEC1 DLGAP5 CHEK1 TTK KCNE4 CHRM3 AURKA COL1A1 CDCA8 RAD51AP1 PON1 ADRA1D CDC45 STAT1 PPARD DTL KIF20A MARCO CCNB2 PRKCA S100A9 DNAJC12 NR3C2 PLAT AHR ERBB3 EMCN MSLN

Column: 12906_2025_4839_MOESM2_ESM.xlsx-edges-node2
Genes (145): S100A9 NCAPH GABRA1 GJA1 PLAU ADRA1D UBE2C AGR2 BAX CENPM HJURP CCND1 PRKCA SCUBE2 GINS1 CDCA3 MPO MAOA ADRA1A CXCL11 IL1A CDT1 RASA1 ACACA PLIN1 PTTG1 NCOA2 COL1A1 CYP1A1 RAD51AP1 NUSAP1 CHEK1 ADIRF DLGAP5 CALML5 CILP CTSD F3 GNLY STAT1 CHODL MSLN KIF20A FCGBP RUNX2 CASP3 DTL CENPN RAC1 TOP2A ASPN PPARD CDC45 TTK ADRA2C F7 PRC1 TRIM58 CYP4F8 PPARG BCL2L1 ERCC6L MMP1 CEP55 SPP1 STEAP4 ADRB1 CCL18 UBE2S GSK3B KIF23 RRM2 EGF NR1I2 AURKA MELK CHAF1B SLC2A6 HK2 LRRC17 ZNF423 ERBB3 ASPM PBK PTGS1 TPX2 CDCA8 CCL8 PSMD3 CCN5 IGFBP3 COL3A1 SLC16A4 TNFSF15 NDC80 KIF4A UGT8 SELP CLDN4 S100A8 PIP AKR1B1 AURKB OPRM1 TRAT1 TACC3 CCNB2 SLC2A4 GINS2 MACF1 ERBB2 CCNA2 IL1R2 CXCL13 CXCL14 NR1I3 CXCL10 KCNE4 CASP8 S100A7 ICAM1 QPRT SKA1 ADIPOQ CHEK2 TOP1 ABLIM3 NCAPG ESR2 KIF18B POR TFAP2B EMCN KDR NR3C2 MMP9 CCNB1 DCT KIF18A E2F8 MAP2 PPARA PLAT NLGN4X MCM10

Column: 12906_2025_4839_MOESM2_ESM.xlsx-nodes-node
Genes (173): STAT1 UBE2S ICAM1 COL3A1 HK2 IL1R2 CCNB1 MSLN AURKA MAP2 ADRA1D CTSD FCGBP AKR1B1 KIF20A DLGAP5 MAOA ZNF423 NCOA2 CENPN ADAMDEC1 PPARA ACACA CILP IL1A CYP1A1 GABRA1 ADIRF TOP1 EGF CDC45 TRAT1 CCDC170 TRIP13 S100A9 CLDN4 TFAP2B RRM2 KCNE4 CXCL13 NUSAP1 LRRC17 IRF1 PRKCA GINS2 STC2 SELP RAC1 NLGN4X SLC16A4 KIF23 ADRB1 UBE2C F7 NR1I2 MELK DTL COL1A1 POR AHSA1 NCAPG AGR2 CCL8 NDC80 TACC3 CCND1 ABLIM3 AURKB LAMP5 CCL18 MMP1 AK5 IGFBP3 STEAP4 PLAT QPRT ASPM GNLY ERBB2 TPX2 PON1 DCAF5 CCNB2 GSK3B MACF1 NCAPH DNALI1 ADRA1A CEP55 CYBRD1 SLC6A2 TTK CHAF1B F3 KCNH2 CYP4F8 FADS2 ADRA2C MLPH TOP2A SCGB1D2 CALML5 CHEK2 CDT1 TNFSF15 HJURP SKA1 RAD51AP1 ERBB3 ESR2 DCT ERCC6L CXCL14 KIF18B KIF4A PLIN1 CDCA3 MPO PPARD RUNX2 CXCL11 BAX PPP1R3C CXCL10 TRIM58 PTTG1 S100P CASP8 MMP2 GRIA2 MMP9 OPRM1 PRC1 SLC6A4 UGT8 PLAU SPP1 CDCA8 CHRM3 PTGS1 MCM10 NMU CASP3 GINS1 KIF18A MARCO ASPN CHEK1 SCUBE2 AHR S100A7 SLC2A4 CCN5 LAMP3 NR1I3 CCNA2 CHODL DNAJC12 KDR RASA1 PIP CENPM SLC2A6 PPARG EMCN PBK E2F8 NR3C2 PSMD3 S100A8 ADIPOQ BCL2L1 GJA1
